Paper: PMC8748438
Source: Rummagene, which extracts columns of genes from supplementary tables. Genes are given as human symbols even where the study used another organism, and not in the table's order.

Column: 41419_2021_4476_MOESM5_ESM.xlsx-Mitochondrial_genes-Unnamed_0
Caption: causes a significant down-regulation and up-regulation of 381 and 296 transcripts, respectively (Supplementary Table. **S3**)  Supplementary Table S3
Genes (379): AARS1, ABCB10, ABCE1, ABCF2, ABL1, ACAD9, ACADSB, ACAT2, ACO1, ACP6, ACSF3, ADO, AFG3L2, AK2, AKAP1, ALDH18A1, ALDH1B1, ALDH4A1, ALDH5A1, ALKBH1, APEX1, ARMC10, ASPNAT, ATAD3A, ATAD3B, ATXN3, AUH, AURKAIP1, BAG5, BBC3, BCAT1, BCAT2, BCL2, BCL2L10, BCS1L, BPHL, C1QBP, CA5B, CAPRIN2, CCAR2, CDK5RAP1, CELSR1, CHCHD3, CHCHD6, CIAPIN1, CISD1, CLIC4, CLPP, CLPX, COA4, COA6, COA7, COASY, COQ2, COQ3, COQ4, COQ8A, COX11, CPT1A, CRAT, CRLS1, CTU1, CYB5A, CYP1B1, CYP27B1, D2HGDH, DAP3, DDX28, DGAT2, DHODH, DHTKD1, DHX30, DIMT1, DLAT, DMPK, DNAJC11, DNAJC19, DNLZ, DTYMK, EARS2, ECI2, ECSIT, ELAC2, ENDOG, ETHE1, FASTKD3, FASTKD4, FASTKD5, FBXL4, FDX1, FH, FIS1, FLVCR1, FOXRED1, FXN, GADD45GIP1, GCAT, GCDH, GCSH, GFM1, GJA1, GK5, GLRX5, GLUD1, GOT2, GPAM, GPN1, GPT2, GPX1, GPX4, GRAMD4, GRPEL1, GRPEL2, GRSF1, GTF3C4, GTPBP3, GUF1, HACD3, HADH, HADHB, HARS1, HDHD5, HEATR1, HEBP2, HEMK1, HIBCH, HIVEP1, HK1, HK2, HSD17B10, HSP90AB1, HSPA9, HSPD1, HSPE1, HTRA2, IARS2, IDH3B, ILF3, ISCA1, ISCU, JARID2, KANK2, KARS1, KLC2, LETM1, LGALS3, LIAS, LONP1, LRPPRC, LRRK1, LYRM4, LYRM7, MALSU1, MARS2, MCAT, MCCC2, MCEE, MCUR1, ME1, MECR, METAP1D, MGST1, MIMS2, MIPEP, MIX23, MRM2, MRM3, MRPL10, MRPL12, MRPL14, MRPL15, MRPL16, MRPL18, MRPL19, MRPL2, MRPL21, MRPL24, MRPL3, MRPL30, MRPL32, MRPL36, MRPL37, MRPL4, MRPL41, MRPL42, MRPL45, MRPL50, MRPL52, MRPL57, MRPL9, MRPS17, MRPS2, MRPS21, MRPS22, MRPS23, MRPS25, MRPS26, MRPS27, MRPS28, MRPS30, MRPS34, MRPS35, MRPS5, MRPS7, MRRF, MSTO1, MTARC1, MTARC2, MTERF3, MTFMT, MTFR1, MTG1, MTG2, MTHFD1L, MTHFD2, MTIF2, MTO1, MTPAP, NACC2, NADK2, NANOS1, NARS2, NDUFA10, NDUFAB1, NDUFAF2, NDUFAF4, NDUFAF6, NDUFAF7, NDUFAF8, NDUFB9, NDUFS3, NDUFS5, NDUFS6, NGDN, NLN, NME4, NOC3L, NOL3, NOL6, NOL7, NSUN4, NT5M, NTHL1, NUDT1, OGDHL, OSGEPL1, OXNAD1, PARK7, PARP1, PARS2, PC, PCCA, PDP1, PDP2, PDPR, PFDN2, PGAM5, PHB1, PLD6, PMPCA, PNKD, POLDIP2, POLG, POLG2, POLR1G, POLRMT, PPP1CC, PRDX3, PRDX6, PRELID1, PRELID3A, PTCD1, PTCD2, PTCD3, PTGES2, PTRH2, PTS, PUS1, PYCR1, QTRT1, RAB38, RAP1GDS1, REXO2, RFK, RHOT2, RIDA, RMND1, RPS6KB1, RPUSD3, RPUSD4, RTL10, SACS, SARDH, SCCPDH, SCO1, SDHAF3, SHMT2, SLC11A2, SLC25A10, SLC25A15, SLC25A17, SLC25A19, SLC25A23, SLC25A29, SLC25A33, SLC25A37, SLC25A38, SLC25A39, SLC25A43, SLC27A1, SLC35F6, SLC9B2, SLIRP, SMURF1, SOD1, SOD2, SOX4, SPART, SSBP1, STARD7, STOM, STOML2, STXBP1, SUPV3L1, TCHP, TFAM, TFAP4, TFB1M, TFB2M, THEM4, THG1L, THOP1, TIMM10, TIMM13, TIMM17A, TIMM23, TIMM23B, TIMM44, TIMM50, TIMM8A, TIMM9, TMEM126B, TMEM177, TMEM70, TNFRSF25, TNFRSF4, TNRC18, TOMM20, TOMM22, TOMM34, TOMM40, TOMM5, TOMM70, TRIAP1, TRIT1, TRMT1, TRMT10C, TRMT5, TRMT61B, TRMU, TRNT1, TRUB1, TSFM, TSPOAP1, TUFM, TWNK, TXNRD3, UCHL5, ULK1, UNG, UQCC3, USP48, VDAC1, VDAC2, VPS35, VWA8, WARS2, XPNPEP3, ZMIZ2

Column: 41419_2021_4476_MOESM5_ESM.xlsx-Mitochondrial_genes-Unnamed_10
Caption: causes a significant down-regulation and up-regulation of 381 and 296 transcripts, respectively (Supplementary Table. **S3**)  Supplementary Table S3
Genes (294): ABAT, ABCB7, ABHD10, ACAA2, ACACB, ACADM, ACADS, ACAT1, ACO2, ACOT2, ACSF2, ACSL1, ACSL5, ACSS1, ACSS3, ADAM28, ADAP2, AFG1L, AGAP2, AGPS, AGTPBP1, AIM2, AK3, AKAP10, ALAS1, ALDH2, ALDH6A1, AOC1, ARAF, ARGLU1, ARL2BP, BAD, BAK1, BAX, BCL2A1, BCL2L1, BCL2L11, BCL2L13, BCL2L2, BECN1, BID, BLOC1S1, BLOC1S2, BNIP3, BNIP3L, BRD8, C14orf119, CASP4, CASP8, CAT, CDK1, CDS2, CEP85, CHCHD1, CHCHD2, CMC1, CMPK2, COQ10A, COQ10B, COQ5, COQ8B, COX14, COX15, COX17, COX20, COX4I1, COX5A, COX5B, COX6A1, COX6B1, COX6C, COX7B, COX7C, COX8A, COXFA4, CPT2, CWC15, CYB5R2, DECR1, DEGS1, DHFR, DHFR2, DLGAP5, DNA2, DNAJC15, DNAJC5, DNM1L, DOK7, ECHDC2, ELK3, ENY2, ERCC6L2, ETFB, ETFRF1, EXOG, FAM110B, FASTKD1, FBXO7, FECH, FEN1, FIBP, FUNDC1, FUNDC2, G0S2, GABARAPL1, GDAP1, GFM2, GHITM, GK, GLS, GSR, GSTK1, GSTP1, GTPBP8, HADHA, HAP1, HARS2, HAX1, HIBADH, HIGD1A, HMGCL, HS1BP3, HSDL2, IDH2, IDH3A, IDH3G, IFI6, IFIT3, KGD4, KMO, KYNU, LETMD1, LRRK2, LYRM1, MACC1, MAP1LC3B, MAP2K2, MAPK1, MAPK3, MARK2, MAVS, MCCC1, MCL1, MCU, MDH1, MFF, MFN1, MFN2, MGME1, MICU1, MICU2, MLYCD, MMAA, MMADHC, MPC2, MRPL17, MRPS14, MRPS15, MRPS18A, MRPS18C, MRPS6, MSRB2, MTERF1, MTFR1L, MTHFS, MTIF3, MTRF1, MTRF1L, MXD1, NBR1, NDUFA1, NDUFA2, NDUFA9, NDUFAF3, NDUFB1, NDUFB11, NDUFB3, NDUFB4, NDUFB5, NDUFB7, NDUFC1, NDUFS7, NDUFV3, NFKB1, NFU1, NIPSNAP2, NIPSNAP3A, NLRX1, NNT, NR3C1, NSUN3, OMA1, OXA1L, OXCT1, OXLD1, P4HA1, PANK2, PARP9, PDK3, PDSS2, PGS1, PIF1, PIKFYVE, PISD, PLIN5, PMAIP1, PMPCB, PNPT1, POLD4, PPM1K, PRDX5, PRELID3B, PRKCA, PSEN1, PSEN2, PTGES, PYCARD, PYCR2, RAB29, RAB32, RAF1, RAI1, RIPK1, RNASEL, ROMO1, RSAD2, S1PR4, SAMM50, SDHB, SDHD, SDS, SIRT5, SLC22A4, SLC25A11, SLC25A12, SLC25A14, SLC25A20, SLC25A28, SLC25A3, SLC25A30, SLC25A35, SLC25A40, SLC25A44, SLC25A45, SLC25A46, SLC25A5, SLC25A53, SLC44A1, SLC8B1, SMIM20, SP140, SQOR, SREBF2, ST20-MTHFS, STAP1, STARD4, STING1, STX17, SUCLG1, SUCLG2, SYNE2, SYNJ2BP, TCAIM, TDRKH, TEFM, TIMM17B, TK2, TMEM11, TMEM126A, TMEM71, TMLHE, TNFRSF1A, TOMM40L, TOMM7, TOP1MT, TRAK1, TRMT1L, TSPO, TXN2, TXNRD1, UBB, UBC, UQCC2, UQCR10, UQCRB, UQCRC1, UROS, VHL, VPS13C, WWOX, XAF1, YME1L1, ZBTB6, ZNF217

Column: 41419_2021_4476_MOESM5_ESM.xlsx-Mitochondrial_genes-Unnamed_20
Caption: causes a significant down-regulation and up-regulation of 381 and 296 transcripts, respectively (Supplementary Table. **S3**)  Supplementary Table S3
Genes (476): AARS2, AASS, ABCB6, ABCB8, ABCG1, ABHD11, ABHD6, ACAD10, ACAD11, ACAD8, ACADL, ACADVL, ACOD1, ACOT9, ACSBG2, ACSM1, ACSM2A, ACSM3, ACSS2, ADHFE1, ADPRS, AGK, AGMAT, AGPAT5, AIFM1, AIFM2, AIFM3, AK4, ALDH1L2, ALDH7A1, ALKBH3, ALKBH7, AMACR, AMBRA1, AMT, ANKRD37, APOO, APOOL, ARG2, ARL2, ASAH2, ATAD3C, ATCAY, ATF2, ATG13, ATPAF1, BCKDHA, BCKDHB, BCKDK, BCO2, BDH1, BDNF, BMF, BOK, BOLA1, BOLA3, BRAF, BRI3BP, BSG, BTD, C19orf12, CA5A, CAMK2A, CAPN10, CARD19, CASP8AP2, CASQ1, CAVIN1, CBR4, CCDC90B, CCM2, CCNB1, CCR7, CHCHD4, CHCHD5, CHDH, CISD2, CKMT1A, CKMT2, CLN3, CLU, CMC2, COA1, COA3, COA5, COQ6, COQ7, COQ9, COX10, COX16, COX18, COX19, COX6A2, COX7A1, COX7A2L, COXFA4L2, COXFA4L3, CPNE3, CPOX, CPS1, CPT1B, CREB3L4, CREBZF, CS, CYB5B, CYB5R1, CYB5R3, CYC1, CYCS, CYP11A1, CYP27A1, CYP2D6, CYP2D7, DARS2, DBT, DCAF8, DCPS, DCTPP1, DGUOK, DHRS2, DHRS4, DHX29, DHX57, DIABLO, DISC1, DLD, DLST, DMAC1, DMAC2, DMGDH, DNAJA3, ECHDC1, ECHS1, ECI1, ERAL1, ERBB4, ESR2, ETFA, ETFBKMT, ETFDH, FAHD1, FAM124B, FAM162A, FANCG, FARS2, FAS, FASTKD2, FATE1, FDX2, FDXR, FKBP8, FMC1, FOXO1, FOXO3, FPGS, FSIP2, GALK2, GATB, GATC, GATM, GFER, GK3, GLDC, GLRX2, GLS2, GLUD2, GLUL, GOLPH3, GPAT2, GPD2, GSTZ1, GUCY2C, HAUS3, HCCS, HCRT, HINT2, HJURP, HKDC1, HMGCS2, HOGA1, HOXB9, HRK, HSCB, HSD17B8, HSD3B2, HSPA1A, HSPA1B, HTD2, HYKK, IBA57, IDE, IFI27L1, IMMP1L, IMMT, IRGM, ISCA2, IVD, KIFBP, L2HGDH, LACTB, LACTB2, LARS2, LDHAL6B, LDHD, LETM2, LIG1, LIG3, LIPT1, LIPT2, LPIN1, MAFF, MAIP1, MAOA, MAOB, MAP2K1, MAPK10, MAPT, MARCHF5, MCUB, MDH2, ME3, METTL27, MGARP, MICU3, MIEF1, MIEF2, MMAB, MPC1, MPC1L, MPV17, MPV17L2, MRM1, MRPL1, MRPL11, MRPL13, MRPL20, MRPL22, MRPL23, MRPL27, MRPL28, MRPL33, MRPL34, MRPL35, MRPL38, MRPL39, MRPL40, MRPL43, MRPL44, MRPL46, MRPL47, MRPL48, MRPL49, MRPL51, MRPL53, MRPL54, MRPL55, MRPL58, MRPS10, MRPS11, MRPS12, MRPS16, MRPS24, MRPS31, MRPS33, MRPS9, MRS2, MSRB3, MTCH1, MTCH2, MTERF2, MTERF4, MTFP1, MTFR2, MTHFD2L, MTRES1, MTRFR, MTX2, MUL1, MYG1, MYO19, MYOM2, NAGS, NAPG, NAXD, NAXE, NCBP1, NDFIP2, NDRG4, NDUFA11, NDUFA12, NDUFA13, NDUFA3, NDUFA5, NDUFA6, NDUFA7, NDUFA8, NDUFAF1, NDUFAF5, NDUFB10, NDUFB2, NDUFB6, NDUFB8, NDUFC2, NDUFS1, NDUFS2, NDUFS4, NDUFS8, NDUFV1, NDUFV2, NFS1, NIF3L1, NIPSNAP1, NIPSNAP3B, NKTR, NME6, NMNAT3, NOA1, NOS1AP, NRDC, NUBPL, NUDT13, NUDT2, NUDT9, OAT, OGDH, OPA1, OPA3, OTC, OXCT2, OXSM, PACS2, PAM16, PARL, PCCB, PCF11, PCK1, PDE12, PDE2A, PDF, PDHA1, PDHB, PDHX, PDK1, PDK2, PDSS1, PET100, PET117, PFDN4, PHB2, PHYKPL, PI4K2A, PICK1, PINK1, PITRM1, PLA2G4A, PLA2G4B, PLN, PNPLA4, POU5F1, PPA2, PPIF, PPP1R15A, PPP2CA, PPP2R1A, PPTC7, PRELID2, PRIMPOL, PRKN, PRODH, PTPMT1, PXMP2, QRSL1, QTRT2, RAB11FIP5, RAB40AL, RACK1, RAD51, RAD51C, RARS2, RDH13, RHOT1, RMDN3, RPS27A, RPS3, RPS6KA6, RTN4IP1, SARM1, SCO2, SDHA, SDHAF1, SDHAF2, SDHAF4, SDHC, SELENOO, SERAC1, SERHL2, SFXN1, SFXN3, SIAH3, SIRT1, SIRT3, SIRT4, SLC25A13, SLC25A16, SLC25A18, SLC25A2, SLC25A22, SLC25A24, SLC25A25, SLC25A27, SLC25A32, SLC25A34, SLC25A36, SLC25A4, SLC25A41, SLC25A42, SLC25A47, SLC25A48, SLC25A51, SLC25A52, SLC9B1, SLIT3, SPATA18, SPATA7, SPG7, SRC, STARD5, STARD6, STK11, SUCLA2, SUGCT, SUOX, TACO1, TARS2, TDRD9, TFAP2C, TFCP2L1, TGM2, THEM5, TIGAR, TIMM10B, TIMM21, TIMM29, TIMMDC1, TMEM143, TMEM186, TMEM223, TOMM20L, TP53, TP53AIP1, TPPP, TRAK2, TRIM39, TST, TTC19, TUSC3, TXNRD2, TYMS, UBA1, UBA52, UCP2, UCP3, UQCC1, UQCR11, UQCRC2, UQCRFS1, UQCRH, UQCRHL, UQCRQ, USP30, WDR81, XPC, XRCC3, YARS2, YJEFN3, YKT6

Column: 41419_2021_4476_MOESM5_ESM.xlsx-Mitochondrial_genes-Unnamed_30
Caption: causes a significant down-regulation and up-regulation of 381 and 296 transcripts, respectively (Supplementary Table. **S3**)  Supplementary Table S3
Genes (9): MT-ATP6, MT-ATP8, MT-ND1, MT-ND2, MT-ND3, MT-ND4, MT-ND4L, MT-ND5, MT-ND6
